Paper: PMC5605928
Source: Rummagene, which extracts columns of genes from supplementary tables. Genes are given as human symbols even where the study used another organism, and not in the table's order.

Column: IJG2017-5913195.nxml--Target_genes
Caption: the proliferation and migration abilities of these cells via directly targeting the HMGB1 expression (**Table 2**)  miR-193a-3p gene targets validated experimentallyK-RasPLAUMcl-1ERBB4S6 K2PepT1c-kitAml1/EtoHDAC3DNMT3aCyclin D1E2F6Rab27BHMGB1HYOU-1PSEN1E2F1SRSF2HIC2HOXC9ING5LOXL4SLC7A5JNK1
Genes (16): PSEN1, ING5, SRSF2, MCL1, PLAU, MAPK8, E2F1, HDAC3, KRAS, HOXC9, E2F6, HMGB1, LOXL4, SLC7A5, ERBB4, HIC2
